Paper: PMC6173731
Source: Rummagene, which extracts columns of genes from supplementary tables. Genes are given as human symbols even where the study used another organism, and not in the table's order.

Column: 41467_2018_6442_MOESM5_ESM.xlsx-Sheet1-List_of_genes_differentially_expressed_between_49f_Subset1_and_49f_Subset2
Caption: Given the differences in lineage differentiation in vitro of 49f+ Subset1 and 49f+ Subset**2**  Supplementary Data 2
Genes (82): ANKRD28, ATP5F1E, B9D2, CALM2, CASK, CD74, CDK6, CSNK1D, CXCR4, DDX5, DDX6, DNAJB1, DUSP1, EIF1, EIF5, ELF1, ETF1, FOSB, FOSL2, FTH1, FTL, FXYD5, GABPB1, GART, HAUS6, HCST, HIF1A, HLA-DRB1, HLA-DRB5, HLA-E, HSP90AA1, HSP90AB1, HSPA1A, HSPA1B, JCHAIN, JUN, JUND, LAPTM4A, MECOM, MEIS1, MLLT3, MYH9, NAMPT, NDUFAB1, NFIA, NFIB, NFKBIA, NKTR, OSER1, PELI1, PHTF1, PPP1CB, PPP2R5C, PRSS2, PTPRC, PURA, RANBP2, RBM39, RBMXL1, RGPD5, RMP64, RNF144B, RPL6, RPLP0, RPLP1, RPS27, SBDS, SKI, SMCHD1, SNX9, SRGN, TAMALIN, TFDP1, TP53INP1, TSC22D3, TSPYL1, TXNIP, UBC, WDR45B, YTHDC1, YWHAZ, ZFP36L2

Column: 41467_2018_6442_MOESM5_ESM.xlsx-Sheet1-Unnamed_7
Caption: Given the differences in lineage differentiation in vitro of 49f+ Subset1 and 49f+ Subset**2**  Supplementary Data 2
Genes (85): ANKRD28, ATP5F1E, B9D2, CALM2, CASK, CD74, CDK6, CSNK1D, CXCR4, DDX5, DDX6, DNAJB1, DUSP1, EIF1, EIF5, ELF1, ETF1, FOSB, FOSL2, FTH1, FTL, FXYD5, GABPB1, GART, HAUS6, HCST, HIF1A, HLA-DRB1, HLA-DRB5, HLA-E, HSP90AA1, HSP90AB1, HSPA1A, HSPA1B, JCHAIN, JUN, JUND, LAPTM4A, MECOM, MEIS1, MLLT3, MT-CO1, MT-CO2, MT-CO3, MYH9, NAMPT, NDUFAB1, NFIA, NFIB, NFKBIA, NKTR, OSER1, PELI1, PHTF1, PPP1CB, PPP2R5C, PRSS2, PTPRC, PURA, RANBP2, RBM39, RBMXL1, RGPD5, RMP64, RNF144B, RPL6, RPLP0, RPLP1, RPS27, SBDS, SKI, SMCHD1, SNX9, SRGN, TAMALIN, TFDP1, TP53INP1, TSC22D3, TSPYL1, TXNIP, UBC, WDR45B, YTHDC1, YWHAZ, ZFP36L2

Column: 41467_2018_6442_MOESM6_ESM.xlsx-INFL86_DEseq_stats-List_of_genes_differentially_expressed_between_Subset1_and_Subset2
Caption: Enrichment Analysis (GSEA) using population-specific gene signatures from highly purified human HSC and progenitor cells**3**  Supplementary Data 3
Genes (164): ABI1, ALDH1A1, ANGPT1, ANKS6, ANXA1, APLNR, ARID5A, ARIH1, ATAD1, ATL2, ATP1B1, B3GNT7, B4GAT1, BABAM2, BAP1, BEX5, BTG3, CAMK1D, CCDC6, CCND2, CCNH, CD34, CD37, CD74, CD99, CDH5, CDIP1, CDK5RAP3, CDK6, CDKN1A, CHP1, CKAP5, CKB, CLDN5, CLEC9A, COL4A2, COL6A2, CPQ, CREB3, CRIP2, CTNNA1, CXCL8, DGKE, DHX16, EIF1, ELMO1, FAM117A, FAM184A, FGF13, FGFR1, FLOT1, FOSL2, FOXO1, FOXO3, FREM1, GBP4, GLIPR1L2, GMPR, GPR141, H2AZ1, H2BC21, H2BC8, HBEGF, HIF3A, HLA-DMA, HLA-DMB, HLA-DPB1, HLA-DQB1, HLA-DRA, HLA-DRB1, HLA-DRB5, HLA-E, HMGN2, ID2, IFT27, IGLL1, IL12A, IL32, ITM2A, KCNH8, KLF6, LAMA5, LAPTM4A, LAT2, LDLRAD2, LGALS1, LIG1, LIMCH1, MAFF, MBD1, MCAM, MECOM, MEIS1, MLLT3, MPIG6B, MRPL16, MYC, MYCT1, MZB1, NAMPT, NANP, NFIA, NFIB, NHSL2, NR1H2, NR4A1, NR4A2, NRIP1, NUDT19, PAG1, PBX1, PHTF1, PMAIP1, PMS2, PPM1H, PRAM1, PREX2, PRR4, PRSS2, PTGS1, RAPGEF2, RASSF1, RBCK1, RELB, RIPK2, RIPOR3, RNF144B, RPP25, S100A11, SAT1, SCN3A, SDHA, SERINC3, SGIP1, SGPP2, SLC43A3, SMAD3, SMARCA2, SNRK, SNX9, SOCS2, SORL1, SPARC, SPC24, SPOPL, SPRED2, SQLE, SRGN, ST3GAL1, STPG2, SYTL3, TAFA2, THEMIS2, TPPP3, TSC22D4, UMAD1, USHBP1, USP34, YES1, ZFP36, ZFP36L1, ZMYND8, ZNF593, ZSWIM1

Column: 41467_2018_6442_MOESM6_ESM.xlsx-INFL86_DEseq_stats-Unnamed_7
Caption: Enrichment Analysis (GSEA) using population-specific gene signatures from highly purified human HSC and progenitor cells**3**  Supplementary Data 3
Genes (163): ABI1, ALDH1A1, ANGPT1, ANKS6, ANXA1, APLNR, ARID5A, ARIH1, ATAD1, ATL2, ATP1B1, B3GNT7, B4GAT1, BABAM2, BAP1, BEX5, BTG3, CAMK1D, CCDC6, CCND2, CCNH, CD34, CD37, CD74, CD99, CDH5, CDIP1, CDK5RAP3, CDK6, CDKN1A, CHP1, CKAP5, CKB, CLDN5, CLEC9A, COL4A2, COL6A2, CPQ, CREB3, CRIP2, CTNNA1, CXCL8, DGKE, DHX16, EIF1, ELMO1, FAM117A, FAM184A, FGF13, FGFR1, FLOT1, FOSL2, FOXO1, FOXO3, FREM1, GBP4, GLIPR1L2, GMPR, GPR141, H2AZ1, H2BC21, HBEGF, HIF3A, HLA-DMA, HLA-DMB, HLA-DPB1, HLA-DQB1, HLA-DRA, HLA-DRB1, HLA-DRB5, HLA-E, HMGN2, ID2, IFT27, IGLL1, IL12A, IL32, ITM2A, KCNH8, KLF6, LAMA5, LAPTM4A, LAT2, LDLRAD2, LGALS1, LIG1, LIMCH1, MAFF, MBD1, MCAM, MECOM, MEIS1, MLLT3, MPIG6B, MRPL16, MYC, MYCT1, MZB1, NAMPT, NANP, NFIA, NFIB, NHSL2, NR1H2, NR4A1, NR4A2, NRIP1, NUDT19, PAG1, PBX1, PHTF1, PMAIP1, PMS2, PPM1H, PRAM1, PREX2, PRR4, PRSS2, PTGS1, RAPGEF2, RASSF1, RBCK1, RELB, RIPK2, RIPOR3, RNF144B, RPP25, S100A11, SAT1, SCN3A, SDHA, SERINC3, SGIP1, SGPP2, SLC43A3, SMAD3, SMARCA2, SNRK, SNX9, SOCS2, SORL1, SPARC, SPC24, SPOPL, SPRED2, SQLE, SRGN, ST3GAL1, STPG2, SYTL3, TAFA2, THEMIS2, TPPP3, TSC22D4, UMAD1, USHBP1, USP34, YES1, ZFP36, ZFP36L1, ZMYND8, ZNF593, ZSWIM1
